Source: Rummagene, which extracts columns of genes from supplementary tables. Genes are given as human symbols even where the study used another organism, and not in the table's order.

Genes (11): RECQL4, MRE11, NEIL1, TDP1, BLM, FAN1, WRN, POLH, ATR, OGG1, ATM
Column: v1.xml-Table_2-Genes_involved

Genes (15): HTT, CYBB, HBB, CSF2, DMD, XPC, CFTR, COL7A1, OAT, LMNA, HAX1, WAS, RPGR, BTK, DMPK
Column: v1.xml-Table_3-Gene_Targeted

Paper: PMC6935429
